Paper: PMC9241446 (part 2 of 50)
Source: Rummagene, which extracts columns of genes from supplementary tables. Genes are given as human symbols even where the study used another organism, and not in the table's order.

Column: DataSheet_1.xlsx-Supplementary_file_1-Unnamed_5
Caption: R-packages limma (28) and clusterProfiler (29) respectively. The gene set libraries for GSEA ( **Supplementary File 1**)  Gene set library for GSEA  Click here for additional data file
Genes (2456): PRMT2, B3GALNT1, SLC20A2, ACVR1, PARG, NUDT3, GRIN2C, TNF, FOXH1, ERAP2, SLC32A1, AXL, TMEM131L, H4C1, PANK1, STAG3, PROC, CYP1A2, ALPG, SORT1, BMP7, ZFYVE16, GLI1, RC3H1, TIRAP, ANXA2, MSH6, H3-3A, SPTBN4, HIC1, TSC2, TMPRSS3, RC3H2, POLA1, ARID4A, FOXA1, AMFR, RALB, NPC1L1, SUCLG2, BRAF, RGCC, DPM3, TNK2, ZNF593, RPS21, HHIP, CYP21A2, GGH, ZRANB3, RPA2, BCL2, TMEM33, ZFP36L1, GPR65, FAM120B, ASPN, SQOR, SERPINB3, SLC6A19, PGLYRP3, GDF2, FBH1, HAAO, BRCA1, CD14, DENND4C, CCL23, IL31RA, ELOVL2, GNG13, DDX3X, SH2D1B, ABCB4, IGSF22, SLC12A4, TOR1B, CD3E, PROX1, SOX9, MYO7A, LIG3, ARL3, DAAM2, FASTKD1, MEX3D, OSBPL7, SIRT1, CADM2, ZBTB16, USP4, AP1S1, TRIT1, UNC13A, RUVBL2, CSF3, EDN3, CHGA, BLM, UQCR10, SLC34A2, CPSF2, OLIG2, ADGRA1, ADCY3, HOMER1, TEC, SECISBP2L, AJAP1, STX17, HPRT1, SOX4, SIRPG, RHEB, PEX2, PIF1, KLK14, RENBP, SLC46A1, UCP1, MEF2D, GABRB2, IDH3G, ANXA3, KYAT1, NCOA1, VRK2, DAPK3, ZNF683, CHCHD4, KLF9, DNMT3B, SPINK5, SMAD7, TRAF1, DDIAS, WTAP, LCP1, HMGB2, TPCN2, PUM2, SLX4, TACR3, ORM1, PARVB, HES1, ETFA, KLHL42, CDC50A, FFAR4, P3H2, LEO1, PECAM1, PTK2B, SP7, CNDP2, POLR3GL, DUSP1, RARRES2, LGI4, IMPA1, P2RY12, PPARA, MYD88, FLT1, SLC5A7, GZMB, RPUSD2, TPR, SEC24B, IHO1, MRGPRX2, YIF1A, FRS3, HPSE, TWNK, HARS2, PTPRO, BMP4, CRTAM, UBE2I, HDC, SHISA6, DMBT1, FZD7, PAM16, AGBL2, WFS1, MX1, CDT1, PTPN22, IL27, STN1, DCTN2, VAPB, SLC22A9, SOAT1, NODAL, EPHA8, H2AC25, OPRK1, FURIN, CD2, PDE12, IL33, FBXW4, ADAM15, ACAD8, USP6, LNPEP, KRT9, MOK, BMP2, APOA2, KCNE3, ST6GAL1, BASP1, LHX6, PICK1, HLA-A, STK26, MMD2, CALHM1, GREM1, IGSF10, TCAF2, PCGF6, USP13, NRP1, FOXF2, ARG1, ADSL, PTPRF, RHOG, SPN, GRHL2, HMGCS2, UBR5, HDAC3, AKT1, DKK1, CLTB, UGT2B15, ADCY4, SPIRE2, LRP2, KAT2A, METAP1D, APOE, SVIL, PLA2G4A, DTYMK, CMPK2, RB1, IFRD1, STIM2, CLEC12B, NEU4, JADE2, TAP2, SOCS2, HINFP, WSB2, CPEB2, SREBF1, CD151, TSLP, C2CD3, SLC44A4, PRELID1, HSPA1A, SETX, GTF2H1, SLC34A3, ANK3, DTX3L, DPH2, STK39, SNW1, APOC2, ATP5MG, KAT2B, AIRE, COX7B2, DFFB, CEMIP, DRAXIN, DHRS3, DACH1, ATP6V1E1, PDIA2, THOC2, NCAN, RSPO3, BTBD18, NT5C3A, MPG, KLHL22, CD24, CHIA, MOCOS, EDAR, EEF1A1, MID1IP1, CD80, TAPBP, ZNF281, RPS6KA4, GTF3C4, PKD1, SHISA9, LMO2, CFHR1, BAG5, ATG9B, TMEM86B, GALNT6, HEMK2, FOXN4, LETM1, LRP6, DHX58, EML4, ISL1, CERS5, PHLDB2, RAPGEF2, SFMBT1, BNIP3L, MED4, MAGT1, LRRC66, GDI1, ACADVL, LEP, CADM1, CNGA2, PRSS37, DUSP3, SELENOS, NTRK1, GTF2F2, NOD1, PTGER2, UBL4A, MAP3K3, FARP2, APLP1, SHROOM2, ADM, INO80, RFX4, NCOR1, CXCL11, GFI1, INTS2, MYO10, HUS1, SLC2A11, SMURF1, SREBF2, OSM, SUPT6H, RBMY1A1, AK3, NSMCE2, PDCL3, CLDN16, ATP1B4, SGCG, MCC, PLEKHA3, FGG, CNTF, MBNL1, DNAAF19, ADPRH, FCGR2B, CEACAM1, RNF43, MT1M, PCDHB13, RABL2B, EIF3A, USP37, PPBP, SHMT2, C1QC, GSTM4, DAPK2, PARP3, SUSD2, SMAD3, DAZ4, CCL2, NFKBIL1, USP22, SNRNP40, PRKAR1A, TMEM250, DMPK, SELENOT, CES1, TAPT1, LUM, MST1, OR13F1, AMPD2, PPP2R5A, RGS2, FN1, RPL24, CDK9, PEX12, MEF2A, TNNC2, ZC3H3, PIWIL4, AADAT, CYP1A1, ETS1, GSTM2, SRMS, EGR3, TIMM8B, MCUR1, OPA1, KCNIP3, PAX4, FASTKD2, ERCC4, SPEN, TTBK2, SHMT1, LIF, HNRNPA2B1, PRUNE2, YWHAE, OPTC, CEL, EGF, ABCB1, PIK3CA, SLC24A1, SLC23A1, CD40, WNT5A, UNC93B1, BAX, AMT, F11, ADGRB1, ITGA5, UBE2T, PHYKPL, NCKAP1, STX18, NYX, ATP13A2, CDSN, IPMK, PALS1, PIK3CD, DOCK5, KCNJ8, TSC22D4, HNRNPK, IRF4, AKTIP, RFTN1, ABCC8, B3GNT7, ITGA3, TFR2, MBTPS1, PAQR3, TMC8, HTT, MTRR, SLC2A1, SULT2B1, LRP8, AP1G1, PDHA1, PACS2, SCARA5, AGO2, STARD7, PTGES3, FGF10, TPH1, GABRB3, SHC1, EIF2AK4, COQ9, SLC52A1, SEMA5A, BTN2A2, CELSR3, DCK, DIS3, HEXA, GAA, COA4, NR1I4, IST1, IL23R, NUFIP1, MPV17L, FOXJ1, WNT7A, RORC, PON2, FEZ1, MYOG, PKD2L1, SLC37A2, PTPN11, P2RY2, DEGS2, MYOF, IFNGR1, PSEN1, TUBB2B, PRPF39, NOTCH2, TSC1, CALCOCO2, SLC51A, STEAP2, ATP8A1, ECH1, CPS1, SYTL2, AP3D1, SOAT2, HLA-DQB1, OSTM1, ENTPD5, EIF4G1, ENTPD2, ERLIN1, DKC1, SCAMP2, CASP4, DGAT1, CHRM1, AK2, TRIM15, PARD6A, SEC14L1, PEX1, BCDIN3D, COQ10B, CCDC88A, DYNLL2, AXIN2, ACAP2, IL13, CCL20, AGK, PSMD10, SP110, TIMM29, VTI1B, ANKRD17, PRX, KIF7, NT5C3B, NFAM1, ITGB2, ATP6V0D1, CRY2, RASL11A, NSF, ACSL3, DLG1, XCL1, ZNF365, CUL3, IFITM1, MITF, ODAM, SLC9B1, LGI1, ATAD1, IL1R2, H3C1, CYP2C9, CHRNB2, RHOF, ATXN2L, ZFPM1, TFDP1, NEK7, RAPGEF3, ZFYVE19, ARHGEF2, PTEN, SLC1A1, NLGN1, FOXP3, PDE4D, DDR1, DDAH1, ALG5, KDM4D, MYO5A, ENTPD4, DHX8, APC, GOLGA2, LARP4, SMC1A, GOLGA8S, SDHB, SH3BP1, GATA6, IFT140, IL4, MT3, AGO3, PLP1, WRN, WWC2, MYOD1, FCRL3, MSN, MPST, ZDHHC11B, OTUD7B, KCNB2, FAM170B, SLC1A3, CLTRN, APOA1, DDX6, ZFP36, CXCL13, UBE2F, CD6, EMX2, TNFSF4, UPF3B, PIAS4, BTG2, ADAMTS3, TRMT10C, AKAP8L, ATP2B4, NIPBL, UGT1A6, PTCD3, TNFRSF12A, DERL2, DCT, DAPK1, KATNB1, CPSF1, CYP26A1, GBA1, ARHGAP6, IPPK, SLC17A1, GNPDA2, TUBGCP3, WDHD1, PSMC4, USP7, AADAC, MTCH1, SH3GLB1, NOD2, ITGB3, AAR2, MYC, SYTL1, PPP1R14B, CSNK2B, MAPKAPK2, RFK, KCNJ15, IGSF3, APOC1, FADD, ACVRL1, SLC45A3, GPS1, RACK1, RAB10, PEX6, CTBP2, CDC5L, CELF1, TCP1, AQP8, CPEB1, SLC22A4, CDX2, OSBPL8, ABCA5, PIH1D1, TTLL4, MBD1, NBDY, PRLR, CD74, ARF1, DCP1B, RFC5, LLPH, DCTN1, PCBP1, MAPK3, CBX3, ADH4, AEN, GRIN2D, RIPK1, PPP2R3C, CADM4, MICAL3, PCCB, EIF6, GALNT5, TULP1, FOXC2, KLHL40, EIF3D, GPR35, SULT2A1, GTF2F1, PLPP6, GPX4, SRD5A3, LYVE1, TSPAN7, RBFOX3, GUCY1A1, TIA1, PRM2, ST8SIA1, BAP1, GOT2, SS18L1, CITED2, SLC47A1, GLRA3, GSDMD, DGAT2, PHYH, OSBPL5, RIPK3, CD8A, UVRAG, CRIPT, RELN, MIGA2, NUDT1, MAOA, PINX1, FASLG, MAOB, HSPA8, ANXA4, KLK2, MAP2K1, RYR3, KCNJ6, DDC, SLC38A1, BUB1B, WNT5B, GCC2, PRND, SERPINF2, WASL, USP44, DCLK3, CD9, CYP2A13, CDH7, LY86, BCAP31, KIF17, SLC11A2, SPHK1, FLT3LG, REG3A, OXTR, CCDC125, KDM8, JAG1, PRMT5, DDX20, NPPA, PRMT9, NLGN4Y, BLCAP, CSNK1A1, HSP90AB1, GCK, RPS19, EPCAM, HSPA1L, SLFN14, SZT2, PAFAH1B1, ABCC3, MBD5, COX7C, TGFB3, KIT, SLC35A2, UQCC1, NEK6, LIMD1, SMS, G6PD, WHAMM, PLA2G2A, NUMA1, TCF7L2, FBXW7, PTH, KDM5D, SPAG9, ARHGEF37, CCT6A, MAP2K2, SENP5, IMPACT, CLUH, FCHO2, PNPT1, HSPB1, PTBP1, CILK1, CRADD, BBIP1, HSF5, DPM2, SMARCA4, H2BC12, ZBTB17, GRM5, SLC25A32, LSM1, GSTP1, PPT2, APELA, UBE2W, PIWIL2, FEM1B, CCL24, WT1, MTG1, PPP1CA, CCL25, SIX4, RAB14, COG4, EFHC1, TULP3, BIK, DHX9, DDX4, IRF1, SEMA3A, BRF2, NECAB2, APOA5, ASNS, ZNF304, GEN1, IDI2, ATXN3, TIMP3, GOT1, SLC7A6, MAPK10, ARHGAP25, USP5, CTDNEP1, TMEM65, NCR3, PLK3, KEAP1, CPSF3, SSTR1, HOXD3, KDF1, FBXW11, HPF1, HNF1A, HSD17B4, WNK3, RAB2A, PTPRN, ANGPT4, NCOA6, IFI16, PTPRD, NDUFA7, USH2A, AQP7, PSAT1, NLGN4X, DCSTAMP, SFMBT2, AOC1, RHOT2, BTBD17, LCK, RAP1A, PCYT2, TRMU, CACNG8, VWF, CDK6, ADIPOQ, EPHA7, RIC3, PUS3, RAD51, CD4, MYBPC3, FSHB, CLDN23, ACOT8, LAMB3, CISH, FGB, GATA3, CELF4, SMO, SMAD2, CLP1, CENPF, CA2, EBI3, ADRB2, SLC35F3, NEU1, NLGN2, TRPV4, CD72, UNC5C, LGALS1, MAP3K4, MC3R, POLR2D, FAP, ROCK2, BCKDHA, FGF3, USO1, MACF1, CD86, BCL10, TPK1, SDHD, UNC5CL, ASCL2, IGFBP6, ARMC8, RAD23A, TYRP1, CA12, TRADD, ARHGEF15, PRKAB1, PRKAA2, RAB1B, ID3, EDNRB, PMP22, DFFA, NFKBIA, PGAM2, PGAM4, DUT, GFPT2, YBX3, PSMB9, ST20-MTHFS, GDF3, SLC7A7, LYPLA2, SETDB1, LHB, RRAGB, RRP1B, CNR1, PERP, PMM1, CAMK2A, PLCL1, NLRP2B, KIF3B, MRPS18C, TRMT1L, PPM1B, COX18, SLC11A1, ITGB4, IMP3, WDR1, PDCD4, OCRL, PRM3, LHX1, SNX3, CTSH, RPL23, PML, CSF1, TOMM20L, ALAS1, SRP72, NOTCH1, CSNK1E, STIM1, CHORDC1, ITGB1BP1, RNF26, MYOCD, MRE11, ACSL6, INSIG1, KLK6, MAP2, ZNF141, OGA, NCBP1, PLEKHA2, SLC26A8, NELL2, PGAM1, PPIP5K1, GGT7, DSCC1, TWF2, MGST2, TBX20, NF1, TOP2A, GDNF, GSS, POLR3B, MMGT1, CDC73, NTRK3, EIF5B, PTGER4, RBM26, FUCA1, RHBDD1, IL1R1, WHRN, SIX3, CBR1, TGFBR1, SLC50A1, ACER1, RHOA, KARS1, PDPN, TRIM31, SLC26A3, MUS81, CIDEA, SLC39A6, MSL3, RPS7, TNFRSF8, MFAP4, TAF6L, CAV2, LBP, ELOVL5, NUS1, RCL1, SCN5A, ATP6V1D, FZD3, ARPC5, KDR, PAGR1, NPM1, TOPBP1, XPNPEP1, F2R, TRUB1, RUNX1, RPUSD1, KANK2, GLS2, RHOJ, SRRM4, THRAP3, ANAPC15, SLC39A1, DGKD, GPRASP3, FZD4, TAAR9, ADHFE1, LRTOMT, PDGFRB, GAB2, MEFV, DCN, SRF, NREP, RRAGA, GBF1, MRPL28, TMEM50A, MGMT, RNF139, NPNT, ERI1, VCP, SLC13A2, SLC4A10, TSG101, MX2, VPS4A, CCNT2, DEK, SCN10A, RALBP1, CLC, BAD, GUCY1A2, KYNU, CSF2, IL10, SIRT6, ADGRB3, BMPR2, LILRB1, HFE, SETD7, IRF7, SOX18, UNC13B, SERPIND1, CIB1, DEFA5, HLA-G, TCAF1, PRG3, RECQL, NUP93, ATP1A4, PCSK6, SMARCA1, CYP3A4, OR8H1, MRPL1, NGLY1, EHD1, WRAP53, S100A1, ATP1B3, NLGN3, MAT1A, TOR1A, CDC25A, MIDN, STAT1, NQO1, F2RL1, PON1, SLC22A25, VPS4B, IMP4, SFRP2, HMGA2, TMEM150B, ACLY, CDK12, COX6A2, IFNG, VAMP7, HELQ, RYR1, UHRF1, GLRX5, DPY30, EIF2B4, TEK, OVGP1, POLR1G, AP2B1, WBP2, SDCBP, F10, RTN4RL1, CCR1, AKR1A1, CCNT1, WWP2, RAD21L1, NDE1, PIH1D2, PDHX, SDC1, FAS, ZNF516, BBS1, EDN1, FGF8, OGG1, TFB2M, PLSCR1, FUZ, CRH, MTHFD1L, CAPN3, KLHL26, BCL2A1, REP15, RSAD2, ALDH4A1, OR1D5, RFC2, AICDA, PYCR1, ELAPOR1, PRKN, BTN3A2, STAT2, CUL7, B3GAT3, OR4P4, ALOX12B, DKK3, NUP98, GSTO1, PLCH1, UPF1, GPLD1, COA3, ATRX, GLUD2, ITGA1, EPO, CHEK1, MT-ATP8, DUOX2, CD84, CDK19, PC, SEMA4D, ATP5PB, TAS2R31, PRDX2, ATG10, FANCM, BTK, CARD10, SPINK8, INHBA, HIPK2, CFAP74, METTL14, PCDH15, RB1CC1, PLA2G1B, HMGCS1, PDCD5, GUCY2C, BRD4, TRIM8, BAHD1, BATF3, FZD9, PANK2, TAF15, H2AZ1, APOH, MCEMP1, KDM1A, CPNE7, RPS15, GYPC, PIK3R1, OPRD1, ZNF738, SCT, GCGR, SETDB2, HSD17B2, COQ3, CHRNB4, HPN, PLA2G2F, NLRP7, SLC30A4, CHM, ATG14, CALCA, MROH2B, CRB2, ELOVL6, CTU1, EGLN3, C1QTNF3, ADK, LILRB2, SRC, PDXK, ATP6V0E1, OPRM1, CAV1, YTHDF3, NPR1, RBFOX2, TRIM40, STC1, RTN4R, PRKCE, AKR1B1, PLEK, NRG1, CFLAR, YWHAB, NR1H3, PPA1, GLCE, GHR, TMOD1, MFN2, KIF4B, ABCA7, CALM2, PEX3, ATP5IF1, ODAD2, RIGI, TCL1A, FLRT3, PRNP, CYP2C8, TENM4, VEGFC, FAM3A, ADAM19, GJC1, ARAP1, MAP4K1, NPHP3, MBD4, KIF23, SLC1A4, HERC5, LRRC15, PRKD1, BDNF, MIF, LPL, LIG1, YAP1, ITGA4, SNX33, TRPV5, LEPROTL1, SLC36A1, GBE1, STMN2, DAB2, ANK2, GCA, SUPT16H, AOC3, DUSP6, TEX30, SETD4, KRT4, SF3A2, HSPA9, RFC3, GSK3A, CYP24A1, IL12A, TMEM170A, MME, SSH3, USP8, AGTPBP1, UHRF2, MAP3K2, HSFX1, TMCO1, UCKL1, TEX2, MT-CO2, HTR1D, FNTA, FGF19, VMA22, PGS1, HILPDA, DEFB114, UNC119, DMRT1, WIPI1, ZYG11B, PLA2G15, IRAK4, NOXA1, EYA1, CHCHD10, CARD8, MMP1, RAD50, HBB, GNPTAB, CTNNBIP1, FOXD1, WDR75, SIRT7, IL23A, FLT3, AFAP1L2, TXN, CDKN1B, FOXE1, SIRT3, TCAP, CAPN5, GABRA2, GATA4, NRL, UCK1, KCNJ10, ACTN2, GLYCTK, DCC, EXOSC7, MCRS1, PTCD2, IGF1, NIF3L1, SLC30A7, ACAT1, ZNF283, B3GALT4, ABCD3, GLYATL1, SCIN, CAVIN1, STIL, ANGPT1, SLC51B, PYCR2, LTBP1, GAPVD1, HSD17B7, PDGFRA, GPKOW, SPPL2B, MUC3B, SLC27A2, WNT3A, CLN3, NFE2, RHBDF1, WNK1, CDC7, RORB, VTA1, GZMA, CXCL9, EXTL2, PINK1, BHMT, CR2, PRMT6, NDUFC2, WIPF1, NPM2, GCG, KNL1, MOG, CCR7, ISY1, PRKAB2, SCRIB, AK5, XRCC5, ACTN1, SLC45A1, APEX2, PRKCI, SCFD1, CPSF4, IRS1, SRP68, CEBPB, PDPK1, RPTOR, WNK2, KCNH6, HTRA2, GSR, ARHGDIB, RPSA, DCP1A, IRAK3, DDX5, TMEM268, EIF5A, LYZL1, HAND2, JUN, CAMK2D, CCL5, GCH1, TIMM9, SUMF1, PLCD1, PARK7, SLC12A5, SULT1C2, PDCD1LG2, BAG6, HGS, DIMT1, PHB2, GALNT12, CCR2, LIMK1, DNMT3L, TNXB, SMAD5, CARMIL1, TPM4, TUBA4A, ZNF143, SIAH1, FMR1, FOXD3, AMBP, HMGB1, ARHGAP42, MEF2C, ZFYVE21, HSPA6, LRP1, GCKR, ATP6V0C, ARFGEF1, CRP, MCUB, MYO1C, SHROOM3, HTR2C, AGL, F12, RTN4, VPS41, DPM1, NOTCH4, ERCC6L2, CHRM2, DEAF1, WDFY1, TSPYL2, SULT1C4, STK17A, ERVFRD-1, MC1R, DDX11, CPT1A, PDGFA, SGIP1, SLC5A1, STX8, CHKA, NUCLEOLIN, HSPA5, SIX2, EPHA5, RAP2C, GDA, IL21, ADRB1, BCL6, FAF2, LRRC17, SHANK1, KCNK10, TBCD, ESPL1, SLC4A11, FGD2, OSR1, CDCA5, LIFR, KCNE2, ANGPT2, GHRL, BRF1, SMOX, NUP210, TRIL, ADCY7, VAPA, APOBEC3F, ST6GAL2, TNFSF14, TUBGCP6, FITM1, CTC1, EPB41L2, UTP6, CAP1, PDHA2, RNF7, DOCK10, ATP6V0B, FHOD1, RYR2, IFT54, KMT2A, VASH1, NALF1, LAMA5, TAFA3, CARMIL2, RNF34, XIAP, FOXE3, EIF4EBP1, CHMP2B, ALOX15, FGFBP3, PARP4, SLC30A9, EXOSC6, PARD3, OR1D2, MILR1, PPP2R1A, CKMT2, REEP4, MID2, PNPLA8, PDE3B, GABBR1, TICAM2, DYRK2, CHD1L, COL1A2, SUN1, CBX5, ABHD5, DHPS, WDR73, HCAR2, DEFB104A, STARD9, CNOT2, IAPP, TM4SF1, WAS, TBX21, ERLIN2, CHMP4C, SERPINE2, MINK1, GNPDA1, QPRT, ALG9, ACOD1, EIF2AK3, EGFL7, HHEX, MICAL1, ANO6, OTOR, ANXA1, PLN, MTPN, PRR5, PRKCZ, CETP, MAML1, SAPCD2, PLK2, WNT10B, NDUFA13, RHOH, GINS3, CFAP20, DDX17, METTL3, PRMT7, CASTOR2, MMP3, CBS, WASHC2C, RANBP2, PTHLH, SMURF2, STX4, GSK3B, AKR1D1, PRELID2, SLC10A6, CDKN2A, MEPE, PTPMT1, ANKFY1, F7, HACD2, FCHSD2, B3GLCT, SOCS1, TXNRD2, SLC12A2, OSR2, PARP2, SLC6A7, EXOSC9, SKI, RANGAP1, GYS1, GPR55, SPI1, NOL9, TTC7B, PLA2G4D, CYP11B2, TEKT1, ERAP1, NOC2L, MESP1, FOXP1, MAPK11, DDX23, CDC42, TRPV3, ALG14, OMD, HAND1, NBPF3, MSH2, RRM2, REST, MTOR, CAB39, CALCR, IL6, RUNDC3A, RIPOR2, STING1, RDX, INSRR, RTN4RL2, TKTL1, CTNNB1, TST, CNOT11, PLEKHA1, WNT8B, UBE2C, RUBCN, SH3PXD2B, ZC3H12A, SLC22A2, SELP, WTIP, GFAP, PPP1R16B, ZNF580, NPS, SYK, FZD5, GLMN, MAPT, SALL1, TERT, HUS1B, CTU2, DIS3L, SLC75A1, SEH1L, SFSWAP, SMAD4, VPS33B, CT45A10, TRAPPC10, SLC37A1, MKKS, VEGFA, LRRK2, GALE, SFTPD, CYP4F2, RMI2, USP28, RAC2, NT5E, CCP110, EIF2B5, ALDOC, TJP1, PRKAG2, AHCY, PMM2, EVI2B, IGFBP1, P2RX4, CHKB, KCND3, XRCC6, ACTN4, KLHL15, SLC25A19, TUBG2, HK3, FUT6, ZNF451, SCO1, ALOX5, MAP2K5, SSBP1, P2RY11, RREB1, MMUT, TBC1D30, CAMK1D, HSF1, HEXIM1, GFPT1, HDAC4, STOML2, ACSL1, CDK5RAP2, GRIN2A, ISCA1, OFD1, AUTS2, KCNE5, EYA2, TFRC, PLA2G12B, NEURL1, PTCD1, TBX1, TNN, EFL1, TCIRG1, FUCA2, CDK2, FASTKD5, ATP1A3, MECR, UPF3A, MDH2, ARG2, SHTN1, TET3, GSDMC, TRPV1, TRAF3, SLIT2, PSRC1, MOB1A, SLN, C5AR1, BMP8A, MANBA, IGBP1, WARS1, MIA2, NLRP10, CERS6, BRD1, STAMBP, PYHIN1, TARM1, RIPK2, SPINK9, NOL8, CDC20, ALYREF, CENPV, CIDEB, MTERF4, ZRANB1, ERN1, HTR1A, PRP4K, YTHDF2, SYCP1, DTNBP1, CASP7, SLC12A1, PSAP, PIEZO1, CEP152, IL16, FAM110C, PCID2, PAXIP1, TOP3A, GSTM3, PLXNC1, MAPK13, PEX7, SOX11, TGFB2, ZNRF3, PDCL2, TMEM117, KCNB1, PGAP1, PYCARD, SLC1A2, PPT1, ALDH6A1, SEC13, UBQLN1, SORBS1, KERA, SUV39H2, RERE, PCGF5, LIG4, TMSB4X, FST, EREG, RELA, UBXN2B, CNOT1, SYT4, RIMS2, SLIT3, NEFM, SAMD4B, NEUROG1, RBL1, SETD1A, NCBP2, IL26, RNLS, LHCGR, CD27, SELENON, PMEL, PDGFB, USP15, HYAL2, GORASP1, RDH11, CCK, WNT7B, KDM3A, KCNJ11, PCCA, TMED10, ARL2, ADGRG6, RTP3, APOC3, SMDT1, MESP2, CHUK, ABCA1, HMGCLL1, PPP1R12A, DICER1, ADGRE2, PPAT, HDAC1, NONO, PSMC5, GJA5, CAV3, POU4F2, NOG, ZDHHC12, CXCL10, ARRDC4, MMP9, KIF20B, ATP1B1, C4BPA, SYP, ABCG8, MAP3K1, VMA21, ADORA2A, PEX14, PDZD11, PLVAP, PKDCC, NFATC3, GADD45A, ST8SIA2, ERCC2, GPRC5B, NUP214, UNC13D, CYP51A1, HVCN1, KMT2B, ORM2, IL1B, LYRM7, CTSA, TRPC6, MUL1, CUL1, TRIM71, PTPN2, NTF3, ADI1, MRGPRX1, PLIN5, ENTPD3, PSMC6, GABARAPL2, ACP5, IL7, CCNB1, CBARP, EIF2AK2, GTPBP4, SPNS2, STRADA, COG7, NUP54, UBE2B, SNX1, SULT1A2, GALC, SLC26A2, CASP8AP2, FAF1, RNF128, B3GAT1, CLU, ANKLE2, GRID2, RAB21, HMOX1, EGLN1, UQCC3, ATP8B1, GPX2, GK, NTHL1, MYLIP, RYK, ZDHHC21, RIC1, OPTN, SATL1, ADAR, WDPCP, ANXA8, CSTB, STAT5B, NRDC, LYN, B4GALT1, PKLR, EPHX2, AHSG, DNM2, POLG2, ATP6V1G2, SCUBE1, SEPHS1, CHEK2, RPS10-NUDT3, FOXC1, CCBE1, TLE1, TNFAIP3, MAP1S, OXSM, FICD, TH, CDS1, KDM4B, RAB30, CCL21, SURF1, NOS1AP, MSRB3, WNT10A, HAS2, HNRNPU, ABCA9, DYNLL1, CYLD, PKP2, BMP10, KCNQ1, RNF180, ERBB4, DEFA6, MMP20, SLC17A7, TFAP2C, ARID1A, RPE, MDH1, HS6ST2, GRXCR2, TREX2, CYP4A11, CPA3, DAXX, ARNT, NR2F2, IL15, MED25, SOX2, APAF1, PHB1, MTHFD1, UBXN1, NDUFS7, NOS1, EXOC8, WNT11, SMAD1, TNIP1, MRPS18B, LDB1, OMA1, IRS2, CD160, KDM2B, FCN3, STEAP1B, ATP6AP1, SCX, TNKS, LRPPRC, MAPK14, PEX19, HS3ST1, TRIP12, NCKAP1L, CD300A, ECE1, ESX1, DYRK1B, MYBPC2, ATM, STPG1, IDUA, MARCO, TFAP2B, UGT2B28, PYGB, DAB2IP, PMEPA1, KRT8, NFU1, CD63, MAGEA2, CFAP53, ASAH2, PRAF2, EHD3, PSMA6, TESPA1, EPHA6, SLC6A2, CAMKMT, FOXF1, BLOC1S1, TNFRSF1A, NDC1, LACRT, BOD1, KRT5, VPS37D, MYOM2, ODC1, AKR1C1, CHRM4, FFAR3, ITCH, RAB33B, G0S2, ERRFI1, PTGER3, MTHFR, CSRP3, NOS3, CASP8, EDEM3, RGS14, ATG3, BMPR1B, CRMP1, MCTS1, HDAC2, PLA2R1, P3H3, VTCN1, INPP5F, NTM, CADM3, EXOC3L4, CCT2, VWA2, NDFIP1, CTBP1, HGF, RFX3, RPP40, HPGD, SULF2, GLDC, TIMM22, GALNT7, SEC24C, NFATC4, CTR9, EDNRA, GHRH, SHH, ID2, LAMP1, GBGT1, ZC3H8, ICE2, IL25, PRKCD, FBF1, TPI1, SERPINB13, FBXO2, HEY1, METTL15, CCDC68, SLC25A20, APOA4, PHC3, ACMSD, THBS1, HOMER2, RHOXF1, MIS12, EXOSC10, ROCK1, TXLNG, TNNC1, MMD, SH2D3C, FES, SYT11, SEMA4B, ATXN2, PFKFB2, ARAP3, QDPR, RBX1, BRMS1, RPL22, ACTN3, POGLUT1, RPL21, INSR, TESC, SMPD2, ITPA, B3GALNT2, RNF8, STAT3, NLRP12, SRD5A2, RIMS4, NRXN2, CXCL12, PPIL3, KRT3, TRIM6, PARP1, TP53, GPX3, RING1, KANK1, ATE1, GOLPH3L, CTH, PTGIS, VPS13D, BHMT2, RAB39A, YTHDC2, MARCKS, FGR, HSD3B1, ELL, EIF2B3, MCCC1, DBF4B, SOX12, SERPINE1, ADAM9, XBP1, CST3, UQCC2, DACT3, EDEM2, CLTC, PPP5C, IFITM3, TOP3B, PLA2G2C, ABCC9, GTF3A, PTBP3, JAGN1, RPL35, RFWD3, MEAF6, ASL, ADCY5, SLC8A1, CD164, NCOA3, PPP3CB, ACD, BGN, AOC2, CDC50B, ARRB1, MIER1, CCT4, CMA1, EDEM1, SRR, DENR, NINJ1, WNK4, PDCD6, RARG, AXIN1, AGT, AK4, RARS2, FKBP1A, UNC13C, JUP, RRAGD, ECD, BRSK2, PRKCG, ARHGEF16, TRPC4, HELLS, SRGN, DUSP4, CRTC3, SLC36A4, SRPK2, TACSTD2, RAB3A, ADCY1, DYRK1A, SIAH3, HMSD, SLC25A29, PAX8, HYOU1, ESCO2, KLB, PLK1, UPB1, PIGQ, PEX5, VDR, DMTN, ACE, DCAKD, ALDH1L1, GGT5, PLA2G2E, NFAT5, RHBG, CDKL5, SUN2, HSP90AA1, PIGC, MCAM, IMMP1L, PTCH1, CDKN2D, JAG2, ARHGDIG, GAD2, TAF11, FLOT2, UBE2A, LSAMP, RANBP3L, VCAM1, RIPOR1, PAX6, KCNIP2, DIO1, SIGLEC10, CYP7B1, MACROH2A1, ARL6, TPST1, EDN2, UAP1, ABHD2, CYFIP1, PDE5A, GNB1, APOBEC1, TRIM62, AGTR1, XPNPEP3, CDKN2B, EPB41L3, BBS2, BRCC3, SPHKAP, HIF1A, DLG4, CENPW, RAMP3, RTKN, SLC52A3, THEM4, TLE3, BTG1, NUP107, SPICE1, SERPINB2, ADAM17, DUSP10, TTBK1, CRNKL1, MEGF10, SGTA, IL34, MTMR3
